Gene lists read by software from the paper's tables and supplementary files (Rummagene). Names were converted to human gene symbols, whatever the organism studied; row order is not kept.

Genes (6): C5, C6, C4A, C2, C7, C3
Column: 784_2021_Article_4041.nxml--Unnamed_0
Caption: Table **2**  Optical density of Streptococcus mutans suspensions according to the treatment and drug concentrationOptical density (at 600 nm)SDC2C3C4C5C6C7C8

Paper: PMC8219785
